Source: Rummagene, which extracts columns of genes from supplementary tables. Genes are given as human symbols even where the study used another organism, and not in the table's order.

Genes (15): ATP2A2, EOMES, GAPDH, GATA4, HAND1, HOPX, ISL1, MESP1, MIXL1, MYH6, MYH7, MYL2, NANOG, POU5F1, TNNI1
Column: 10735_2020_9926_MOESM4_ESM.docx-2-Gene
Caption: Electronic supplementary material 4 (DOCX 17 kb)

Paper: PMC7790792
